Source: Rummagene, which extracts columns of genes from supplementary tables. Genes are given as human symbols even where the study used another organism, and not in the table's order.

Genes (8): ABCA3 ACTB GAPDH ITCH LAMP3 NKX2-1 SFTPC UBE2N
Column: 44318_2024_328_MOESM1_ESM.pdf-6-Gene_name

Genes (185): ABHD14A AMPH ANKEF1 ANKRD39 ANKRD54 APCDD1 APRT ARHGAP39 ARHGEF25 ARMC6 ATP5MF BBS12 BCL11A BOLA1 BSCL2 C1QTNF3 C9orf152 CALM3 CAMK1D CAMK2B CAPN5 CCNJL CCNP CDKN1C CHPT1 CIMAP3 CMC4 CNFN CRADD DBNDD1 DDIT4L DLGAP4 DLX4 DPH2 DYRK1B EFNA3 EFNB3 ELFN2 ENDOD1 ENPP3 EPB41L4B EPHB3 ERBB2 EXD3 FAM171A2 FAM174B FAXC FBXW7 FRS3 GLCCI1 GMDS GPC5 GRB7 GREB1 HEMK2 HIF3A HS3ST6 HS6ST1 HSD11B1L ILDR1 JRK KCNH2 KIF12 KIFC2 KLHDC9 KLHL3 KLRG2 KRT15 LFNG LOC728743 LRRC20 MAB21L4 MAL MAP2K6 MAP7D2 MBD3 MDP1 METTL18 MIMS2 MRPL52 MRPL53 NAALADL2 NAXD NEURL4 NICOL1 NPY1R NRBP2 NSMCE1 OPRK1 OTUB1 OVOL2 PAM16 PCSK9 PEX26 PEX6 PGPEP1 PIGC PLEKHG5 PNKP POFUT3 PRMT8 PRR5 PSKH1 PXMP2 RAB11B RAB33B RAB38 RAB43 RANBP3 RAVER1 REEP2 RNF144A RNF208 RNF5 RP1 S100A16 SARDH SDHAF4 SEMA3B SEMA4C SEMA6C SETD7 SGCE SIRT6 SLC25A14 SLC52A2 SLITRK6 SMIM1 SPATA33 SPDEF SPOCK3 SPRED1 SSBP2 SSH3 SSNA1 ST3GAL4 STARD10 TBCC TBX1 TFAP4 TFF3 TMEM107 TMEM123 TMEM178A TMEM185A TMEM35A TMEM61 TMEM64 TMSB15A TMSB15B TPBG TRAF7 TRAPPC5 TRIB3 TRO TTLL1 TUBA1A UNK UQCC1 UQCRQ VILL WBP1 WRAP73 XKRX ZBTB6 ZGLP1 ZGPAT ZIK1 ZNF20 ZNF230 ZNF235 ZNF329 ZNF391 ZNF408 ZNF416 ZNF48 ZNF502 ZNF543 ZNF580 ZNF598 ZNF615 ZNF658 ZNF681 ZNRD2 ZSWIM3
Column: 44318_2024_328_MOESM4_ESM.xlsx-DEG_list-Elements_only_in_fetal-derived_AT2

Genes (822): A4GALT AADAC AAK1 ABCD1 ABCG1 ABHD12 ABI3 ACE ACO1 ACOT4 ACRBP ACTR3 ACVRL1 ADA2 ADAM19 ADAMTS15 ADAP1 ADAP2 ADGRE1 ADGRE2 ADGRG3 ADORA3 ADPGK ADTRP AFAP1L1 AFG1L AGTR2 AHCYL2 AHR AIF1 AKIRIN2 ALAS1 ALOX5 ALOX5AP AMFR ANGPT4 ANKRD28 ANKRD36B ANPEP AOAH AOC2 AP4B1 APIP APOBEC3G APOBR APOC1 APOC2 APOL3 AQP9 ARHGAP15 ARHGAP25 ARHGAP26 ARHGAP31 ARHGAP4 ARHGAP6 ARHGAP9 ARHGDIA ARHGEF6 ARID5A ARL11 ARNT2 ARPC1B ARRDC3 ARRDC4 ASRGL1 ATF3 ATOSB ATP11B ATP6V0D2 ATXN7L1 AXL B3GNT5 BAG3 BATF2 BATF3 BCL2A1 BHLHE41 BIN2 BIVM-ERCC5 BLTP3B BNIP2 BPIFB1 BST1 BST2 BTBD19 BTK BTN3A1 C19orf38 C1QA C1QB C1QC C1orf162 C3AR1 C5AR1 C5AR2 C8B CAMP CARD16 CARD8 CCDC146 CCDC152 CCDC88A CCDC88B CCL18 CCL20 CCL23 CCL3 CCL3L3 CCL4 CCL4L1 CCR1 CD101 CD14 CD163 CD177 CD22 CD300A CD300C CD300E CD300LF CD33 CD37 CD4 CD48 CD52 CD53 CD58 CD5L CD6 CD68 CD69 CD80 CD83 CD84 CD86 CEACAM21 CEBPB CEP170 CES1 CFD CFLAR CFP CGAS CH25H CHI3L2 CHRM3 CHST3 CITED2 CLEC12A CLEC2B CLEC4A CLEC4E CLEC7A CLMN CLN8 CLU CMKLR1 CMPK2 CMTM7 CNST COLEC12 CORO6 CPEB3 CPNE8 CPT1A CR1 CREB5 CRIP1 CRTAM CSF2RA CSF2RB CSTA CTBS CTSA CTSB CXCL1 CXCL16 CXCL2 CXCL3 CXCL5 CXCL9 CXCR1 CXCR2 CYBB CYP27A1 CYRIA CYSLTR1 CYTH4 CYTIP DAPP1 DBNL DCLRE1B DCSTAMP DDO DDX60 DEF6 DHRS9 DIAPH2 DMBT1 DNAH5 DNAJB14 DNAJB4 DNAJC5B DNASE2B DOCK10 DOCK2 DOK1 DOK2 DOP1B DPEP2 DRAP1 DUSP1 DUSP2 DUSP5 DZIP1L EEPD1 EGR1 EGR2 EGR3 EHBP1L1 EHD1 EIF4A3 ELF4 EMILIN2 EML4 EMP3 EPSTI1 EREG ERN1 ESYT1 F13A1 FABP4 FABP5 FAM78A FAM91A1 FBXL20 FCER1G FCGBP FCGR2A FCGR2B FCGR3A FCGR3B FCHO1 FCMR FCN1 FCRL1 FERMT3 FES FFAR4 FGD2 FGD5 FGFR1OP2 FGR FKBP15 FLI1 FMNL2 FMO4 FOLR2 FOLR3 FOS FOXN2 FPR1 FPR2 FPR3 FRAT1 FUOM FYB1 G0S2 GAB3 GALC GAPT GAS2L3 GBGT1 GBP1 GBP2 GBP4 GBP5 GEMIN5 GGTA1 GIMAP2 GIMAP4 GIMAP6 GIMAP8 GK GKN2 GLCE GLDN GLT1D1 GMFG GMPR GPA33 GPCPD1 GPD1 GPR132 GPR137B GPR65 GPR84 GPRIN3 GPSM3 GRAMD1B GSTO1 GTPBP2 HAUS2 HAVCR2 HCAR2 HCAR3 HCK HCLS1 HCST HECA HELZ2 HERC5 HEY1 HIPK3 HK2 HK3 HLA-DQA2 HLA-DQB2 HLA-G HLX HOXB6 HPGD HPGDS HS3ST2 HS3ST3B1 HSD3B7 HSPA6 HSPBAP1 HTRA4 ICOS ICOSLG IER3 IER5 IFFO1 IFI27 IFI27L2 IFI35 IFI44 IFI44L IFIT2 IFIT3 IFITM1 IFITM2 IKBKE IKZF1 IL10RA IL15 IL15RA IL18 IL18R1 IL18RAP IL1B IL1R2 IL1RN IL2RG IL6 IL7R INHBA IQCN IQSEC3 IRAK3 IRF1 IRF5 IRF8 IRS2 ISG15 ITGA5 ITGAE ITGAL ITGAM ITGAX ITGB2 ITGB8 ITPR2 ITPRID2 ITPRIP JAML JMJD1C JUNB KAT2B KATNBL1 KBTBD8 KCNC3 KCNE1 KCNE3 KCNK13 KCNK6 KDM6B KDM7A KIF13B KIF21B KLF2 KLF4 KLF8 KLHDC1 KLHL28 KLHL6 KMT2C KNDC1 KYNU LAIR1 LAPTM5 LARP1 LAT LCP2 LDLRAD3 LDLRAD4 LEPR LEPROTL1 LGALS9 LILRA2 LILRA5 LILRA6 LILRB1 LILRB2 LILRB4 LILRB5 LIMS2 LPXN LRPAP1 LRRC25 LRRC8C LSAMP LSP1 LST1 LTB4R LTF LY75 LY75-CD302 LY86 LY96 LYZ MAMLD1 MAP3K8 MAP4K1 MAPK14 MARCO MBOAT1 MCEMP1 MCOLN1 MDM4 MED12 MEF2A MEF2C MFAP3L MFNG MGAM MGAT3 MGP MICB MINK1 MIS18BP1 MLKL MMP7 MMP9 MNDA MPP1 MR1 MRC1 MROH6 MRPL55 MS4A14 MS4A4A MS4A6A MS4A7 MS4A8 MSR1 MT1X MT2A MUC16 MUC4 MX1 MX2 MXD1 MYO1G MYO5A MYO7B N4BP1 NABP1 NAPRT NBPF10 NCEH1 NCF1 NCF2 NCF4 NCKAP1L NCOA6 NCOA7 NDRG2 NECAP2 NFAM1 NFATC1 NFKBIA NFKBID NFKBIZ NKX3-1 NLRP1 NLRP3 NMB NOD2 NPIPA2 NPIPB11 NPIPB3 NR1H3 NR4A2 NRP2 OAS2 OAS3 OASL OGFR OGFRL1 OLAH OLR1 ORC3 OSBPL3 OSCAR OSM OVCH1 P2RX1 P2RX7 P2RY1 P2RY13 PARP15 PARP9 PARVB PARVG PCK2 PCOLCE2 PDE1B PDE4DIP PDE8A PDPR PGGHG PGM5 PI3 PIK3AP1 PIK3CG PIK3R5 PILRA PLA2G7 PLAUR PLBD1 PLCB2 PLCG2 PLCL1 PLEK PLEKHA2 PLEKHF2 PNPLA6 PPARG PPARGC1B PPP1R15B PPP1R16B PPP1R18 PPP1R2 PPT1 PRAM1 PREX1 PRKAR2B PRKCB PROCR PRRT4 PRSS21 PRSS36 PSMA6 PSME2 PTAFR PTCRA PTGER2 PTGER4 PTGS2 PTPN22 PTPN6 PTPRC PTPRO PYGL RAB7B RABGGTA RAC2 RASAL2 RASAL3 RASGEF1A RASGEF1B RASGRP2 RASGRP3 RASSF5 RBM43 RBP4 RBP7 RCBTB2 RCSD1 RELT RESF1 RETN RGCC RGS10 RGS16 RGS19 RHOB RHOG RHOH RHOV RIN1 RIN3 RIPK3 RIPOR2 RLIM RND1 RNF135 RNF166 RNF168 RNF41 RNFT1 RNH1 RNPC3 ROBO3 RPL17-C18orf32 RPL36A-HNRNPH2 RSAD2 RTN1 RTP4 RUBCN RUBCNL RUNX1 RUNX3 RUSC2 RYR1 S100A12 S100A8 S100A9 S1PR4 SAA1 SAA2 SAMD4A SAMSN1 SASH3 SCAF11 SCGB1A1 SDCBP SDCCAG8 SEC16B SECTM1 SELL SELPLG SEMA6B SERPINB1 SERPINB3 SERPINB9 SERPINE1 SESN1 SETDB2 SGSH SH2D3C SH3BGRL3 SHANK3 SIDT2 SIGLEC1 SIGLEC10 SIGLEC11 SIGLEC14 SIGLEC5 SIGLEC7 SIGLEC9 SIPA1L2 SIRPB1 SIRPB2 SLAMF8 SLC11A1 SLC16A10 SLC17A9 SLC19A2 SLC19A3 SLC2A9 SLC35E3 SLC38A6 SLC45A3 SLC47A1 SLC6A12 SLC8B1 SLC9A1 SLCO2B1 SLFN11 SNX10 SNX2 SORBS3 SP140 SPATA13 SPEF2 SPEN SPI1 SPN SPOCD1 SPP1 SRGAP2 SRGN SSPN ST6GALNAC3 STAC STAC3 STARD5 STARD8 STAT5A STEAP4 STK10 STK4 SULT1B1 SUSD3 SWAP70 SYNGR1 SYNGR2 SYNPO TAGAP TAMALIN TANC2 TAOK3 TAP1 TASL TATDN3 TBXAS1 TDRD3 TEC TET2 TFEC TGFB1 TGM2 THBD THEMIS2 TIGAR TLCD2 TLR1 TLR4 TLR6 TLR8 TMBIM1 TMBIM4 TMCC3 TMEM106A TMEM120A TMEM150B TMEM273 TMEM52B TMEM63A TMEM71 TMEM86A TMPPE TNF TNFAIP2 TNFAIP3 TNFAIP6 TNFAIP8 TNFRSF1B TNFSF12 TNFSF12-TNFSF13 TNFSF13 TNFSF13B TNNI2 TPK1 TPRG1 TREM1 TREM2 TRHDE TRIB1 TRIM47 TRMO TRPM2 TRPV2 TTBK2 TTC7A TYROBP UACA UBALD2 UBASH3B UNC13D UNC5B UPK3B UPP1 USF1 VAT1 VAV1 VCPKMT VMO1 VNN1 VNN2 VSIG4 VWF WAS WDFY4 WDPCP WDR49 WIPF1 XAF1 XRN1 YWHAH YY1AP1 ZBTB24 ZBTB49 ZC3H12A ZC3HAV1 ZCCHC2 ZDHHC11B ZFP36 ZFP36L2 ZFP92 ZFYVE28 ZMAT1 ZMYND15 ZNF141 ZNF267 ZNF331 ZNF354B ZNF37A ZNF484 ZNF611 ZNF701 ZNF706 ZNF800 ZNF808 ZNF841 ZNF845 ZNRF2 ZSWIM6 ZYX
Column: 44318_2024_328_MOESM4_ESM.xlsx-DEG_list-Elements_only_in_adult_AT2_fresh

Genes (342): ABCA8 ABCC9 ABTB3 ACE2 ACOX2 ADAMDEC1 ADAMTS12 ADAMTS2 ADAMTS5 ADAMTS8 ADCY9 ADGRD1 ADH1B ADH1C ADRA2A ADRA2C ADSS2 AKR1C2 ALDH3A1 AMIGO1 ANGPT1 ANKRD24 ANO4 ANTXR2 ARHGAP20 ARHGAP40 ARHGAP42 ARHGEF10 ARHGEF37 ARMC9 ATAD3C B3GNT3 BAAT BDKRB2 BEND7 BGN BMPER BNIPL BRAP BSPRY C14orf132 C1QTNF5 C6orf132 C7 CA11 CALD1 CAMK2N1 CASS4 CBX4 CCDC80 CCND2 CD248 CDH11 CECR2 CFI CHIC1 CHN1 CHST7 CKAP4 CKMT1B CLYBL CNR1 CNTN6 COL14A1 COL15A1 COL16A1 COL1A2 COL3A1 COL4A1 COL4A2 COL5A1 COL6A3 COPZ2 CPNE2 CPNE7 CRACDL CRAT CREB3L1 CSPG5 CTF1 CTHRC1 CTSH CXCL13 CXXC4 CYP1A1 CYP2A6 CYP2A7 CYTH3 DACT3 DCAF8 DCN DDR2 DENND2A DMRTA1 DNAJC12 DNAJC3 DOCK5 DRC11 DSEL DSTYK EBF4 EDIL3 EDNRA EHD3 EIF2B5 ELN EMILIN1 EVPL EVPLL EXOC6B EXT1 EYA4 F11 FAP FASTKD2 FBXO31 FBXO44 FBXW4 FGFR1 FLNC FMOD FOXF1 FRZB FST FSTL1 FSTL3 FUCA2 GABRB3 GAS1 GFM1 GFUS GGT6 GKAP1 GLMP GLUD2 GNG7 GNMT GOLGA7B GOLPH3L GREM1 GSPT2 GTF2F1 GTF2H1 GUCD1 GUCY1B1 HGD HGF HIVEP3 HKDC1 HNF1B HOXA5 HOXB2 HOXB3 HSD17B2 HSPB6 HSPB8 HTRA1 HYPK IGFBP3 IGFBP6 INKA2 INPP4B INTS10 ITGBL1 IYD KCNQ3 KCTD14 KIRREL1 KLHDC7A KLHL21 KLHL5 KLK10 KLK12 KRT4 KRT6A KSR2 LAMC3 LIMD1 LMO3 LUM LZTS3 MACO1 MATN2 MDGA1 MED9 METTL16 MIA2 MMP2 MOCS1 MPDU1 MPRIP MRGPRF MUC21 MYZAP NAT1 NCMAP NDUFAF6 NFIA NFX1 NID1 NKD2 NPAS2 NPR3 NQO1 NTM NUAK2 NUDT7 OSBP OSR2 PAMR1 PANX2 PARD3 PCDH18 PCDH9 PCP4L1 PCYOX1 PDGFA PDGFRA PDGFRB PDLIM2 PDLIM3 PDP1 PDP2 PEF1 PELO PFKM PHACTR3 PITX1 PLA1A PLA2G10 PLA2G12B PLA2G1B PLD5 PLEKHA4 PLEKHH2 PLPPR1 PLPPR4 PLSCR4 PLXNA4 PNMA2 PODN PORCN POSTN PRDM16 PRKG2 PROSER2 PTCHD4 PTGDS PTGS1 PTPN21 PTPRS RAB11FIP5 RAB17 RAB27B RAB3IL1 RAI14 RANBP17 RANBP6 RBSN RCBTB1 RFLNB RMDN2 ROBO2 ROR1 ROR2 RRBP1 RWDD2B SCAMP5 SCARF1 SCARF2 SCGB3A1 SCN7A SCNN1B SCUBE1 SEC13 SERPINE2 SEZ6L2 SFTPA1 SGCB SGCD SGIP1 SGMS1 SH3BGR SH3KBP1 SLC13A3 SLC16A12 SLC16A7 SLC22A17 SLC27A3 SLC2A10 SLC30A2 SLC35D1 SLC38A5 SLC6A1 SMO SNAI2 SNX30 SPTLC3 SRD5A3 SREBF1 SRPX ST6GAL1 STC2 SULT1C2 SULT2B1 SYTL2 SYTL5 TAOK2 TBX2 TBX5 TCEAL3 TCF21 TECPR1 THBS2 THY1 TMEM119 TMT1B TMTC1 TNFRSF21 TOM1L2 TOR1AIP2 TPH1 TPM2 TRIM6 TRIP6 TRPA1 TTC1 TXNDC15 URI1 USP19 VEGFC VLDLR VPS13A WDR19 WFDC1 WNT2 YARS1 ZEB1 ZNF425 ZNF469 ZNF521 ZNF782
Column: 44318_2024_328_MOESM4_ESM.xlsx-DEG_list-Elements_only_in_adult_AT2_cultured

Genes (341): ABCC2 ACBD6 ADAMTS6 ADARB1 ADM5 AEN AFF2 AGO1 ALG10 ALYREF AMH ANKLE2 ANKRD11 ANKRD18B ANO6 ARHGAP12 ARID5B ARL3 ARL5A ARL6IP4 ATP5PF ATRNL1 BMP5 BMPR1A BNIP3 BRPF3 BUD13 C17orf75 C1GALT1 CA9 CACNA1E CADPS2 CALHM6 CBX1 CBX3 CCDC150 CCDC43 CCN1 CCNE1 CDC20 CDC25A CDC6 CDH24 CDIN1 CENPH CEP70 CEP78 CHEK2 CHSY1 CITED4 CKAP2 CLDN6 CLIC4 CLSPN COIL COL11A2 COL27A1 COL2A1 COL7A1 COMMD3 COPS3 CRABP2 CRISPLD1 CRLF1 CRYBG2 CSNK1A1 CST1 CUBN CUEDC2 DBF4 DDX18 DEF8 DEK DEPDC1 DEPDC1B DIABLO DIO2 DIPK2A DKK1 DNAH14 DOCK1 DZIP3 E2F2 E2F3 ECM1 EDARADD EFNB2 EGF EIF2A ELOVL6 EMCN ENC1 ENPEP EPPK1 ERVMER34-1 ETV4 ETV5 EXO1 EZH2 FANCG FANCM FGF11 FGF20 FIGN FKBP10 FKBP3 FOXJ3 FRAS1 FREM1 FREM2 FSTL4 FZD3 FZD9 GALNT3 GDI2 GGCT GLI3 GMNN GMPS GRAMD4 GSTT2B HAUS6 HHAT HJURP HMGA2 HNRNPU HPF1 HPSE IFNE IGF2BP2 IGFL2 INHA INTS6L ISX ITPR3 KCND1 KCNN1 KCNN4 KIAA1143 KIF11 KIF14 KIF18A KIF18B KIF23 KIF3C KIF4A KIFC1 KLHL13 KNL1 KRR1 L2HGDH LAMB1 LANCL3 LCLAT1 LEMD3 LIN28B LINGO1 LMNB1 LNPK LRATD2 LRP2 LRRC3 LRRC58 LUC7L2 LUC7L3 MAGI1 MALT1 MAML1 MAN1A1 MAN2A1 MANF MAPK1IP1L MARVELD2 MCM7 MCMBP MDK METAP1 MEX3C MGARP MKI67 MMP1 MMS22L MND1 MNMIP1 MNX1 MORC4 MOXD1 MRPS16 MSI1 MTHFD2 NAA16 NABP2 NASP NECTIN3 NEGR1 NES NFIB NFYB NHLRC2 NHSL1 NME1-NME2 NRCAM NRF1 NRG3 NSMCE4A NSUN6 NUF2 NUP62 PAICS PDE4D PDE7B PFKP PGBD1 PHF19 PHF8 PHKA1 PHOX2B PIAS2 PKP2 PLAAT5 PLEKHA5 PLK2 PMAIP1 PNCK PNISR POC1A POLA1 POLQ POU4F1 PPA2 PPFIA4 PPFIBP1 PPP1R10 PPP1R12A PPP2R5E PRELID2 PRKAA2 PRKACB PRKD2 PRODH PROM2 PRPF40A PRR11 PRSS16 PRSS22 PTK7 PYM1 QRICH2 RAB3C RAB3IP RAD23B RAD51AP1 RADIL RASSF6 RBBP4 RBL1 RBM26 RCC2 RFC2 RGMA RIMKLA RPP30 RTKN RUMY2 SACK1B SEH1L SEMA3A SEMA3E SFR1 SHROOM4 SIX4 SLC12A2 SLC16A1 SLC16A9 SLC25A13 SLC35G1 SLC38A3 SLC39A10 SLC67A2 SLC6A8 SLC7A5 SMC3 SNRPA1 SORL1 SOX11 SOX14 SPICE1 SPPL3 STAMBPL1 STIM2 STIP1 STRA8 STX3 SV2A SYNJ2BP TAF1 TBCD TEAD3 TET1 TEX15 THAP12 TIAL1 TICRR TINAGL1 TOPORS TP53BP2 TPR TRAPPC3L TRIM29 TRPC1 TRPC6 TRRAP TSPEAR U2AF2 UBE2T UHRF1 UHRF2 UQCRHL USP1 VPS4B VRK1 WDR11 WDR27 WDR91 WWOX XK YEATS4 ZFP42 ZMYM2 ZNF24 ZNF28 ZNF320 ZNF503 ZNF519 ZNF695 ZNF730 ZNF761 ZNF792 ZNF8 ZNF827 ZNF90
Column: 44318_2024_328_MOESM4_ESM.xlsx-DEG_list-Elements_only_in_PSC-iAT2

Genes (472): AACS ABCD3 ACAP3 ACSS3 ADCY6 ADGRF5 ADGRG1 ADRB1 AFAP1 AGPAT1 AGPAT5 AK3 ALDOC ANKRD13B ANKRD40 AOPEP AP1S1 APP ARFIP1 ARHGAP8 ARHGEF19 ARL1 ARL6 AS3MT ATAD1 ATP1B1 ATP5F1D ATP5IF1 ATP5PB ATP9A ATPSCKMT ATXN7L2 AXIN1 BACC1 BAD BCAM BCAT2 BCKDHB BCL9L BCOR BEX3 BICD1 BIVM BLOC1S4 BLOC1S5 BMP4 BRF2 BTRC C19orf25 C1orf210 CAND1 CARNMT1 CBX5 CBX6 CBX8 CCDC117 CCDC12 CD320 CD99L2 CDK16 CDK2AP1 CDK7 CDK8 CEP43 CEP72 CERCAM CETN3 CFAP68 CGNL1 CHCHD5 CHD3 CHLSN CHST10 CIART CKS2 CLSTN1 CLSTN3 CNN3 COA4 COA8 COMMD2 COMMD6 COPS7B COPS8 CRB3 CRTC1 CSNK1E CSTF2 CTU1 DCAKD DCUN1D5 DDX49 DFFA DHFR2 DHTKD1 DLG5 DMWD DNPH1 DOCK6 DPH5 DPM1 DPP3 DRG1 DSG2 DYNC2I2 ECE1 EFEMP1 EFNA4 EI24 EIF3CL EIF3I EIF4EBP2 ELAPOR1 ELOVL4 ENAH ENOPH1 EPHX2 EPS8L2 ERI3 ERP27 EVA1A EXOSC6 FA2H FAAH2 FAF1 FAHD1 FAHD2A FAM20B FAM241B FASN FASTK FEM1A FERMT2 FGFR3 FKBP1B FNBP1L FOXA2 FYN FZD6 GALNT18 GATD1 GCNT2 GEMIN6 GEMIN8 GFER GGT7 GLE1 GLMN GLRB GMCL1 GNAI1 GNB5 GOPC GORASP2 GPALPP1 GPATCH1 GPR180 GPR37 GPRC5C GPRIN2 GPT2 GRSF1 GRWD1 GSK3B GSTA4 GTF2A2 GTF2E2 GYG2 HDAC2 HDGFL2 HIBCH HMG20B HMGB3 HNRNPF HOMER1 HOOK2 HSPG2 IFT81 IFT88 IFTAP IGF1R IL17RE ILF2 IMPA2 INPP5A IP6K1 IRX2 IRX5 ISY1 ITGB3BP ITM2C JAG2 KANK2 KCNK5 KCTD11 KCTD2 KCTD6 KDM5B KHDRBS3 KIAA0319L KIAA1549 KIT KLHL17 KRT19 LAMB2 LAMB3 LDOC1 LEO1 LETMD1 LLGL2 LRBA LRCH2 LRFN3 LRP5 LRP6 LYSMD1 MAGEF1 MAN1B1 MAP2K7 MARK1 MARK4 MBOAT7 MED21 MEGF8 MEIS1 METTL26 METTL9 MIB1 MICOS10 MITD1 MIX23 MLEC MLLT1 MMAB MMP15 MORC2 MPLKIP MRFAP1L1 MRM2 MRPL30 MRPL9 MRPS10 MRPS17 MRPS27 MSANTD4 MST1R MTA1 MTF2 MTG2 MTMR1 MTSS2 MTUS1 MXD4 MYO1B NAA30 NAA40 NAT10 NAT14 NECTIN2 NECTIN4 NFATC4 NINL NIPSNAP1 NLE1 NLGN2 NOTCH3 NPEPPS NPTX1 NUBP2 NUBPL NUDC NUDT21 NUP35 OCLN OLA1 OLFML3 OVGP1 P3H1 PACSIN3 PAK4 PAM PAQR7 PARM1 PBX1 PCBP2 PCBP4 PCNA PDE1A PDHB PDZD11 PELP1 PEMT PEX11B PFDN4 PGAP1 PGRMC2 PHAX PHB1 PHF13 PHLDB1 PI4K2B PIH1D1 PIN4 PIP5KL1 PITHD1 PKP3 PKP4 PLA2G12A PLCD3 POFUT1 POGLUT2 POLR2E POLR3D PON3 POP1 POP7 PPIL1 PPME1 PPP1R26 PPP1R3F PRAF2 PRKAB2 PRKAR2A PRKD1 PRMT1 PRPSAP2 PSAT1 PSMD4 PSMD9 PSMG3 PTPRK PWWP3B PXYLP1 PYGO2 PYROXD2 R3HCC1 RAB25 RAB40C RBM42 RBM5 REPIN1 RNF11 RNF128 RPL13 RPL26L1 RPL29 RPL36A RPL41 RPL7 RPP21 RPS2 RPUSD2 RRP36 RSL24D1 RTL10 SAC3D1 SALL2 SCAF1 SCG5 SDK1 SENP2 SERBP1 SERF1B SERPINH1 SF3A2 SFN SFXN1 SHROOM2 SLC25A10 SLC25A23 SLC25A42 SLC2A4RG SLC35F2 SLC39A14 SLC71A1 SLX9 SMARCA1 SMARCA4 SMARCB1 SMARCE1 SMIM8 SMYD3 SNRPE SPDL1 SPHK2 SPINT2 SPRY2 SRP68 STAP2 STK39 STOML2 STT3A SUFU SURF4 SURF6 SVIP TBC1D10A TCEA2 TCEAL1 TCF3 TIMM17B TMEM116 TMEM186 TMEM203 TMEM54 TMEM59L TMEM67 TMPRSS4 TMTC3 TNFRSF10D TNFRSF12A TNFRSF19 TOX3 TP53 TPI1 TPRN TRAF4 TRIM2 TRIM24 TRIR TRMT10C TRNP1 TRUB2 TSPAN12 TSPAN13 TSPAN6 TSPAN7 TSPYL5 TTC5 TTC9C TTLL12 TUFM TULP3 TUSC2 TXN2 UBE2E3 UBE2H UBE2I UBE2J2 UBE2O UBFD1 UBTD2 UCHL1 UCHL3 UGDH UNC119B UNC45A USP43 USP47 USP7 UTP14A VEZF1 VPS51 WASF1 WASF3 WBP4 WDCP WDR5 YAE1 ZBTB42 ZC3H7B ZFP64 ZKSCAN1 ZNF112 ZNF346 ZNF512B ZNF691 ZNF711 ZNF74 ZNF775 ZNF84 ZRANB2
Column: 44318_2024_328_MOESM4_ESM.xlsx-DEG_list-Common_elements_in_fetal-derived_AT2_PSC-iAT2_adult_AT2_cultured; 44318_2024_328_MOESM4_ESM.xlsx-DEG_list-Common_elements_in_fetal-derived_AT2_PSC-iAT2_adult_AT2_cultured_1

Genes (299): ABCB8 ABCC3 ABCC6 ABHD14B ABHD6 ABTB1 ACAA2 ACCS ACKR3 ACSS1 ACSS2 ADCK1 AHNAK AKR1C3 ALDH1A1 ALDH1A2 ALG3 ALKBH3 ALOX15B ALPK1 ALS2CL AMY2B ANG AP5Z1 APBB1 AQP4 ARHGEF10L ARMCX1 ASAH1 ASB13 ATP13A4 BAIAP2 BCL2 BEX2 BEX4 C7orf25 CACNB1 CAMKK1 CAPN3 CASP4 CAT CAV1 CCDC32 CD151 CD36 CD44 CD82 CDC42EP3 CDK18 CDKL2 CES2 CFH CHCHD2 CLIC6 CLUH CNPPD1 COL4A5 COL6A1 COPRS COX14 CPPED1 CST3 CTSF CUEDC1 CXXC5 CXorf38 CYP4B1 CYP4V2 DAB2IP DAGLA DAPK2 DDX60L DGLUCY DHRS4L2 DHX58 DNM2 DPYD DUOX2 DUSP10 DUSP23 DYRK3 DYRK4 EIF4E3 ENGASE ENPP4 ENPP5 EPDR1 EPS8 F8A1 FADS3 FAM241A FAM50B FBLN5 FBP1 FBXO2 FLII FOLR1 GADD45B GALNT12 GALNT5 GAS2L1 GATM GGT1 GHDC GLIS3 GOLGA8B GPR157 GRAMD1C GSDMD GSTO2 GUCY1A1 HLA-B HOPX HSPA1A IDH3A IDUA IFNAR1 IGFBP4 IL10RB IL17RA IL4R INPP4A IQCE IQGAP2 IQSEC2 IRF9 KCTD17 KCTD20 KLF10 KLF13 KLF15 KLHDC8B KLHL24 LACTB2 LAMTOR1 LAMTOR2 LOC102724159 LY6E LYN LYRM9 MACROD2 MAGEH1 MAPK7 MID1IP1 MINDY4 MLPH MMAA MORN2 MPZL2 MSRA MTLN MUC20 MYADM MYC MYH14 NAAA NAGK NAGLU NDEL1 NDUFC2-KCTD14 NEO1 NFIC NFIL3 NIPAL3 NLRP2 NR1D2 NSUN3 OCEL1 ORAI1 OSCP1 OSMR OTULINL PAG1 PARD3B PARP10 PARP3 PCMTD1 PDK2 PER3 PGC PGS1 PHC2 PLXND1 POLE4 POMGNT2 PPIL3 PRKAA1 PRKAB1 PRKAG2 PRRG4 PRXL2B PSMB8 PTP4A2 PTPRE PTPRU PURA PVR RARG RBCK1 RGL1 RGPD5 RHEB RIN2 RNASE1 RNF130 RNF144B RNF149 RORC RRAGB RRAGD RRP8 S100A14 SACK1E SAR1B SCGB3A2 SDC2 SELENOP SEMA4F SEPSECS SFTA2 SGMS2 SHC2 SLC12A9 SLC15A2 SLC25A12 SLC29A3 SLC35F6 SLC36A4 SLC41A2 SLC61A1 SLCO3A1 SLFN5 SMCO4 SMPD1 SNX15 SOBP SP100 SP110 SQOR SRXN1 STAT5B STING1 STK33 STOM STOML1 STS STX11 SUSD2 TANGO2 TAP2 TBC1D24 TBC1D9 TBKBP1 TGFA TGFBI THAP6 THNSL2 THSD4 TLN2 TMEM109 TMEM127 TMEM154 TMEM164 TMEM187 TMEM218 TMEM267 TMOD2 TMT1A TOR1AIP1 TPRA1 TRADD TRAPPC12 TRIM21 TRIM3 TRPM4 TSC22D1 TSPAN3 TSPO TUBE1 TXNIP UBE2L6 VAC14 VEPH1 VPS26B WDR13 WDR81 WFDC2 WLS WNT5A XBP1 ZBTB16 ZDHHC7 ZNF18 ZNF248 ZNF385B ZNF398 ZNF510 ZNF558 ZNF616
Column: 44318_2024_328_MOESM4_ESM.xlsx-DEG_list-Common_elements_in_fetal-derived_AT2_adult_AT2_fresh_adult_AT2_cultured

Genes (350): A2M ABCA3 ABLIM3 ACADL ACAT1 ACP5 ADAMTS7 ADRB2 AGPAT3 AGR3 AKAP13 AKAP6 ALPL ANK3 ANKRD29 ANKRD44 ANO5 AOC3 AP3S2 APBB1IP APOBEC3C APOD APOL1 APOL6 AQP1 ARFGEF3 ARHGAP24 ARRDC2 ASAP3 ASS1 ATG4A ATP10A AZGP1 BANK1 BCAP29 BIRC3 BLZF1 BTN3A2 BTN3A3 C1S C2 C3 C4A C4B C4BPA C9orf78 CAPN13 CARD6 CASP1 CASP10 CBX7 CCDC28A CCDC69 CCDC82 CCDC91 CCL2 CCRL2 CD38 CD40 CD55 CD74 CDC42EP2 CDH26 CEBPA CELF6 CEP85L CHI3L1 CHST11 CISH CLIC2 CLIP2 CLIP4 CLTB COBLL1 COL6A2 CPEB4 CPED1 CREBRF CRTAC1 CSF1 CSF3R CTSE CYBRD1 CYGB CYP2B6 CYSTM1 DBNDD2 DESI1 DNASE2 DOCK8 DPP7 DTX3L DUOXA1 ECHDC2 EFNB1 ELAPOR2 ELL2 EMP1 ENOX2 EPB41L1 ERBB4 ERCC5 ETS1 F3 F8 FAM20C FBN1 FBXO4 FEZ2 FGD3 FGGY FHL1 FKBP5 FNBP1 FOXO1 FRY GANC GAS7 GLIPR2 GLRX GNA15 GOLGA8R GPX3 GRAMD2B GRK5 GYG1 GYPC HACL1 HCFC2 HEG1 HERPUD2 HLA-C HLA-DMA HLA-DMB HLA-DOA HLA-DPA1 HLA-DPB1 HLA-DQA1 HLA-DQB1 HLA-DRA HLA-F HMOX1 HSD17B6 IFI16 IFIH1 IFITM3 IL1R1 IL27RA IL32 INPP5D ITGA1 ITPKC ITSN2 IVD JDP2 KCNAB2 KCNJ15 KIAA0513 KIAA0586 KIZ KLK11 L3HYPDH LAD1 LAMA3 LCN2 LGALS1 LGALS3 LGALSL LMBRD2 LOC728392 LONRF3 LRG1 LRP10 LURAP1L LYSMD2 MAFB MAN2B2 MAP3K2 MAP3K3 ME2 MGAT4A MGLL MITF MRAS MRC2 MS4A15 MSLN MTHFR NAPSA NCK1 NEDD9 NFE2L2 NFIX NFU1 NLRC5 NMRK1 NNMT NPL NPR1 NTN4 NUB1 NUPR1 OAS1 OSBPL5 OSBPL6 OTUD1 P2RY2 PAFAH2 PALM3 PARP11 PARP12 PCDH1 PCSK5 PDE4A PDK4 PDXK PDZK1IP1 PEBP4 PECAM1 PHYHD1 PID1 PIGR PIK3R1 PKIG PLAAT4 PLEKHM1 PLIN5 PLPP3 PLXDC2 PMEPA1 PMP22 PNPLA2 PNPLA7 PPP1R11 PRXL2C PSD4 PSMB9 PTK2B PTPN13 PXDC1 RAB29 RAB31 RASA3 RASSF2 RCN3 RDH13 RECK RENBP REPS2 RGPD8 RIC3 RILPL2 RNASEL RND3 RNF115 RNF19A ROS1 RPP25 RRP12 RSBN1 SAMD9 SAMD9L SAMHD1 SATB2 SCNN1G SEC14L1 SERPINA1 SERPINA3 SERPINB6 SERPING1 SFTPA2 SFTPD SH3GLB1 SHFL SIRPA SLC16A5 SLC25A43 SLC2A13 SLC36A1 SLC43A2 SLC44A4 SLC46A3 SLC8A1 SLPI SLU7 SNX29 SOCS3 SP140L SPOCK2 SPR SPRY1 SRGAP3 ST3GAL1 ST6GALNAC4 STARD13 STEAP3 SULT1A1 SUSD6 SYNE1 TACC2 TACSTD2 TALDO1 TBC1D2 TCEA3 TCF4 TENT5B TFPI TGFBRAP1 THBS1 TIMP1 TIMP2 TK2 TLE4 TLR2 TLR3 TMEM192 TMEM35B TMEM37 TNFSF9 TPST2 TRANK1 TRIM16 TRIM38 TSC22D3 TXNDC11 TXNL4B TXNRD2 UBA7 USP25 VAMP4 VDR VEGFB VGLL3 VPS53 VSIR VWA5A WASHC4 WIPI1 ZBTB20 ZBTB43 ZBTB7C ZEB2 ZFAT ZHX2 ZNF25 ZNF32 ZNF438 ZNF441 ZNF595 ZRSR2
Column: 44318_2024_328_MOESM4_ESM.xlsx-DEG_list-Common_elements_in_adult_AT2_fresh_adult_AT2_cultured

Genes (303): AADAT ABT1 ACTR6 ADAT3 ADGRG6 ADGRL3 AK4 AKT1 ALKBH6 ANKRD22 ANKRD46 ANLN ANOS1 APEX1 APOBEC3B AQP3 ARHGAP33 ARPP19 ASF1B ASPM ATAD2 ATXN2L AURKB BIRC5 BLM BMAL2 BRI3BP BUB1 BUB1B C18orf54 C1QTNF6 C3orf52 C4orf46 CADM1 CANT1 CASP2 CBX2 CCDC34 CCNB1 CCNB2 CCND1 CD24 CDC45 CDC7 CDCA2 CDCA3 CDCA4 CDCA5 CDCA8 CDK1 CEL CENPA CENPE CENPI CENPW CEP55 CERK CHAF1A CHAF1B CHST14 CHTF18 CKAP2L CLDN7 CLDN9 COQ3 CPOX CSRNP3 CYP2S1 DAAM1 DBN1 DCTPP1 DHRS13 DLG3 DLGAP5 DNA2 DNMBP DNMT3B DPYSL2 DR1 DSP DTL DUSP6 DVL2 E2F1 E2F7 E2F8 ECT2 EEF1AKMT2 EIF3L ENO2 EPHA2 EPHA3 EPHB4 EPOP ERG28 ESPL1 FAM162A FANCD2 FARSB FBN3 FDPS FGFR2 FIGNL1 FOXP4 FSAF1 GALNT13 GFOD2 GGH GINS1 GPC1 GPC2 GPC3 GPX7 GREM2 GTSE1 H2AX HACE1 HAUS5 HCN3 HDHD5 HELLS HES1 HMGA1 HMGB2 HMGN1 HMMR IDH2 IQGAP3 IRF6 ISG20L2 KCTD3 KIF15 KIF2C KLF12 KLHL23 KMT5A KPNA2 KRABD3 KREMEN1 KRT18 LAMA5 LAMC2 LIG1 LMLN LMNB2 LPGAT1 LPIN3 LSM4 LSM5 LZTS2 MAD2L1 MAPKBP1 MARCKSL1 MCM10 MCM2 MCM4 MCM8 MEAK7 MEGF6 MELK MEN1 MEX3D MICAL3 MIF MINPP1 MIS18A MLLT6 MMP11 MRPS18A MTFP1 MTFR1 MYBL1 MYBL2 NACC1 NAP1L3 NCAPD3 NCAPG2 NCAPH NDC80 NDUFB11 NDUFC1 NECAB3 NEIL3 NET1 NETO2 NEURL1B NLGN1 NPIPA8 NREP NT5DC2 NUDCD2 NUDT4 NUDT8 OBSL1 ODF2 ORAI3 ORC6 PABPN1 PANK1 PARP2 PCLAF PCYOX1L PFN2 PHB2 PIF1 PIN1 PKIA PLK1 PLOD2 POGLUT3 POLD1 POLR2D PPP1R3B PPP4C PRIM2 PSMD10 PTMA PTTG1 RAB40B RAD54B RADX RBBP8NL RBM38 RMI2 RPL39L RPP14 RPRD1A RPS27A RRM2 RTKN2 SACK1D SEMA3F SENP1 SHCBP1 SINHCAF SLC26A6 SLC29A4 SLC2A1 SLC35D4 SLC38A1 SLC60A2 SMARCD1 SNRPA SNRPB SOCS7 SORBS1 SORCS2 SOX4 SPAG5 SPIN4 STAU2 STIL STK26 SUSD4 SYT7 TACC3 TADA2A TCF19 TEX30 THOP1 TIMCC TLE2 TMEM101 TMEM132A TMEM182 TMEM216 TOP2A TP63 TPX2 TRAIP TRIB2 TRIP13 TRIT1 TRMT10A TROAP TRPT1 TTK TTLL7 TUBB3 UBAC2 UBE2C UBE3D UBXN2A VANGL2 VEGFA WDHD1 WDR89 ZBED1 ZNF260 ZNF300 ZNF362 ZNF445 ZNF480 ZNF514 ZNF525 ZNF532 ZNF577 ZNF626 ZNF670 ZNF85 ZNF853 ZWILCH ZWINT
Column: 44318_2024_328_MOESM4_ESM.xlsx-DEG_list-Common_elements_in_fetal-derived_AT2_PSC-iAT2

Genes (154): ALDH5A1 AMACR ANTXR1 ARFRP1 ARHGAP23 ARHGAP42 ARL2BP ATOH8 ATP6V0E2 ATP8B2 B3GALT6 B4GALT7 BPHL C11orf52 C1orf115 CAP2 CASTOR1 CC2D1A CCDC8 CDC25B CEP15 CIRBP CKMT1A CLDN3 COL5A2 CRISPLD2 CRYM CTU2 DCAF4 DDAH1 ELAC2 EML1 EMP2 EPHB2 F2R FADD FAM110C FITM2 FKBPL FLRT3 FOXO3B FUT3 GASK1B GDE1 GIPR GLB1L2 GPRASP2 GPX8 GSKIP HEBP2 HPS6 HSPA2 ID1 ID3 IFT27 IFT38 IFT57 IFT70A IGIP IL11RA IRS1 ISCA1 KBTBD3 KIAA0408 KYAT1 L3MBTL4 LARGE1 LIMCH1 MAGED4B MARS2 MCRIP1 MEX3B MKKS MRPL4 MRPL41 NCALD NCS1 NDN NHERF2 NR2F2 NUDT5 P3H3 PARS2 PCDH20 PDPN PDZRN3 PEG10 PGBD5 PIK3R2 PLEKHB1 PLEKHF1 PLLP PNLIPRP3 PNMA8A PPM1H PPP1R37 PPP1R3C PRRG2 PRSS8 PSMD5 PTMS RAB30 RAB3A RASSF7 RBBP9 RGS3 RHOBTB3 RINL RPS6KB2 RRP1 RTL8C SCRN1 SDC1 SDHAF1 SDR42E1 SFTPC SHE SIPA1L3 SLC25A27 SMAD4 SPIN2B SPINT1 SULF1 SYBU TAB1 TBC1D13 TBL3 TCTN1 TEF THAP2 TMEM177 TMEM42 TNNC1 TRAFD1 TRAPPC4 TRIM27 TRIM68 TRMT61B TXNRD3 USE1 VCF2 VIPR1 VSTM2L WTIP YBEY ZBED8 ZC4H2 ZFP41 ZNF212 ZNF286A ZNF324B ZNF414 ZNF500 ZNF559
Column: 44318_2024_328_MOESM4_ESM.xlsx-DEG_list-Common_elements_in_fetal-derived_AT2_adult_AT2_cultured

Genes (61): ADO AGAP3 AP5S1 ATN1 ATRAID B4GALT5 CA2 CCDC88C CDKN2D CHD7 CNTNAP3 COL9A2 COMMD7 CTSZ CWF19L1 DTNA EFHD2 FAM3B FSD1L GLRX2 GOLGA6L10 GPX4 GRK2 HPCAL1 HSF1 HUNK IFITM10 ITIH4 LRRC23 LY6G5B MACROH2A1 MAP3K20 MED7 MGST2 MRPL35 MSL3 MUC15 PACS2 PEG3 PHF7 PIGL PPIC QPCT R3HDM2 RABL2A RGS14 S100A4 SLC25A45 SLC37A1 SLFN13 SOCS1 TEPSIN TIAM1 TNK2 TRAF1 TRIM65 TRIM66 TTC21B TUBGCP6 VAV3 ZNF200
Column: 44318_2024_328_MOESM4_ESM.xlsx-DEG_list-Common_elements_in_fetal-derived_AT2_adult_AT2_fresh

Genes (150): ABCA1 ABL2 ACBD3 ACTN1 ADM AFF4 ALMS1 ANKHD1 AP5B1 ARHGEF28 ARID4A ASCC3 ASXL2 ATP6V0A2 BAX BBX BDP1 BPTF C1orf216 C4orf33 CACHD1 CBS CDK14 CDK5RAP2 CEP350 CFTR CHD8 CORO2A CSNK2A2 CSRNP1 CTAGE4 CTH DHX29 DNAJB12 DNAJC25 DSE DTX4 EDEM1 EIF3A EP300 EP400 ERI1 FAM193A FAM89A FGD4 FHIP2A FN1 FNIP1 FZD7 GAB1 GNPDA1 GOLGA3 GPRC5A HAPSTR1 HBEGF HECTD4 HLF HSPA4 IDE ITCH ITPR1 KAT6B KMT2D KSR1 LAMA1 LARP7 LOC102724428 LTV1 MEAF6 MED8 MERTK METTL14 MFHAS1 MKLN1 MMD MOSMO MTDH MTOR MYO9B NF1 NIPBL NR3C1 NRIP1 PCNX1 PCYT1A PHF3 PHLDA3 PIGA PLD1 PLEKHO2 PPP4R3A PPP4R3B PRKCE PRKDC PRPF3 PRRC2C RAB6A RBBP5 RBM47 RBMXL1 RCOR3 REST SART1 SCMH1 SDSL SELENOM SETD1B SETX SGK1 SGK3 SH3PXD2B SH3RF1 SKAP2 SLC10A7 SLC22A15 SLC25A33 SLC35D2 SLC3A2 SMG1 SMIM3 SON SORT1 SPAG9 SPARC SRBD1 SSH2 STON1 SUCLG2 TAF13 TAF3 TBC1D23 TCF20 TENT5A TFAP2C TIPARP TLK1 TMEM170B TRIM5 TULP4 TUT7 TVP23C-CDRT4 USP53 VCAN WASHC2C WRN YOD1 ZCCHC4 ZMIZ1 ZMYND11 ZNF451
Column: 44318_2024_328_MOESM4_ESM.xlsx-DEG_list-Common_elements_in_PSC-iAT2_adult_AT2_fresh_adult_AT2_cultured

Paper: PMC11790967 (part 1 of 2)
